Paper: PMC5738903
Gene lists read by software from the paper's tables and supplementary files (Rummagene). Names were converted to human gene symbols, whatever the organism studied; row order is not kept.

Column: v1.xml-Table_2-Gene_Name
Genes (15): ACTB, AGO2, ANK1, CAT, DMTN, EPB41, EPB42, GAPDH, H1-2, HBA1, HBB, HSPA8, PURA, SLC2A1, SLC4A1
